Gene lists read by software from the paper's tables and supplementary files (Rummagene). Names were converted to human gene symbols, whatever the organism studied; row order is not kept.

Genes (8): ICAM1 ABL1 CDH1 IGF1 HSP90AA1 PTPRC ALB IGF1R
Column: pntd.0014797.s006.xlsx-Sheet1-S5_Table_Bootstrap_validation_results_for_hub_genes_hKGs_selection; pntd.0014797.s006.xlsx-Sheet1-Unnamed_3; pntd.0014797.s006.xlsx-Sheet1-Unnamed_6

Genes (42): SOX5 FOXC1 YY1 ALB PRDM1 BRCA1 FOXL1 USF2 ARID3A ELK4 SP1 ESR1 PPARG POU2F2 ELK1 FOS GATA2 STAT3 MAX NKX3-2 NRF1 NKX2-5 SREBF1 RUNX1 CREB1 NFKB1 FOXF2 ZNF354C CEBPB IGF1 HOXA5 STAT1 MEF2A E2F1 TFAP2A CDH1 HSP90AA1 RELA PRRX2 HINFP ABL1 PTPRC
Column: pntd.0014797.s009.xlsx-Sheet1-Unnamed_1

Paper: PMC13674749
